Paper: PMC12356310 (part 2 of 2)
Source: Rummagene, which extracts columns of genes from supplementary tables. Genes are given as human symbols even where the study used another organism, and not in the table's order.

Column: mmc1.xlsx-Rep_2_Control_and_Act_D-Gene_Name
Genes (2323): A2M, AARS1, AARS2, AASDHPPT, AATF, ABCB6, ABCB7, ABCD1, ABCD3, ABCE1, ABCF1, ABCF2, ABHD10, ABLIM1, ABT1, ACAA2, ACACB, ACAD9, ACADM, ACADVL, ACBD3, ACIN1, ACLY, ACO2, ACOT13, ACOT9, ACP1, ACSF2, ACSL3, ACTC1, ACTG1, ACTL6A, ACTN1, ACTN4, ACTR1A, ACTR2, ACTR3, ADAM10, ADAMTS5, ADAR, ADD1, ADNP, AEN, AFAP1, AFF4, AFG3L2, AGK, AGO2, AGPAT2, AGPAT5, AGPS, AGTRAP, AHCTF1, AHCY, AHCYL1, AHDC1, AHNAK, AHSA1, AIFM1, AIMP1, AIMP2, AK2, AK4, AKAP12, AKAP13, AKAP17A, AKAP8, ALCAM, ALDH18A1, ALDH1B1, ALDH3A2, ALDH5A1, ALDH7A1, ALDOA, ALG1, ALG3, ALG8, ALKBH5, ALOX12B, ALPI, ALYREF, ANAPC1, ANAPC10, ANAPC2, ANAPC5, ANP32A, ANXA1, ANXA2, ANXA4, ANXA5, ANXA6, AP1B1, AP1M1, AP2A1, AP2A2, AP2B1, AP2S1, AP3D1, AP3S2, APEX1, API5, APMAP, APOBEC3B, APOBEC3C, APOL2, APOO, APRT, APTX, AQR, ARCN1, ARF1, ARF4, ARFGAP1, ARGLU1, ARHGAP1, ARHGAP17, ARHGDIA, ARID1A, ARID1B, ARID2, ARID4B, ARL1, ARL6IP6, ARL8A, ARPC1B, ARPC2, ARPC3, ARPC4, ASF1A, ASPH, ASS1, ATAD1, ATAD2, ATAD3A, ATF2, ATIC, ATL2, ATL3, ATM, ATP12A, ATP13A1, ATP1A1, ATP1B1, ATP1B3, ATP2A2, ATP2B1, ATP2C1, ATP5F1A, ATP5F1B, ATP5F1D, ATP5IF1, ATP5ME, ATP5MF, ATP5MG, ATP5MK, ATP5PD, ATP5PF, ATP5PO, ATP6AP2, ATP6V0D1, ATP6V1A, ATR, ATRIP, ATRX, ATXN10, ATXN2L, AURKA, AURKB, AZGP1, B2M, B4GALT5, BACC1, BAG1, BAG2, BAG3, BAG6, BAIAP2, BAIAP2L1, BANF1, BANP, BARD1, BASP1, BAZ1A, BAZ1B, BAZ2A, BBX, BCAS2, BCCIP, BCL2L13, BCL7B, BCLAF1, BHLHE40, BIRC2, BLM, BMS1, BOD1L1, BOP1, BORCS5, BPTF, BRCC3, BRD2, BRD3, BRD4, BRD7, BRD8, BRI3BP, BRIX1, BRPF1, BSG, BST2, BTAF1, BTF3, BUD13, BUD31, BYSL, BZW1, C11orf98, C15orf40, C19orf47, C1D, C1orf122, C1orf174, C1orf35, C5orf24, C8orf33, CACYBP, CAD, CALD1, CALR, CALU, CANX, CAPRIN1, CAPZA1, CARS2, CASP14, CAST, CAV1, CBLL1, CBR4, CBX1, CBX3, CBX5, CBX8, CC2D1A, CCAR1, CCDC124, CCDC134, CCDC137, CCDC47, CCDC50, CCDC51, CCDC59, CCDC71, CCDC86, CCNB1, CCNC, CCNH, CCNK, CCNL1, CCT2, CCT7, CD151, CD276, CD2BP2, CD44, CD46, CD47, CD55, CD63, CD99, CDC16, CDC20, CDC23, CDC37, CDC42, CDC73, CDCA2, CDCA5, CDCA8, CDIPT, CDK1, CDK11B, CDK12, CDK13, CDK2, CDK2AP1, CDK5RAP3, CDK7, CDKAL1, CDKN2AIP, CDYL, CEBPB, CEBPZ, CELF1, CEMIP2, CENPB, CENPC, CENPF, CENPH, CENPK, CENPM, CENPN, CENPP, CENPV, CENPX, CEP290, CERS2, CERS6, CETN2, CFAP20, CFL1, CGAS, CGGBP1, CHAF1A, CHAMP1, CHCHD2, CHCHD3, CHCHD4, CHCHD6, CHD1, CHD1L, CHD2, CHD3, CHD4, CHD7, CHD8, CHEK1, CHERP, CHLSN, CHORDC1, CHRAC1, CHTF18, CHTF8, CHTOP, CIRBP, CISD1, CISD2, CIZ1, CKAP4, CKAP5, CKS1B, CLCC1, CLINT1, CLK3, CLPB, CLPP, CLPTM1, CLPTM1L, CLPX, CLTA, CLTB, CLTC, CMC1, CMC2, CMSS1, CMTR1, CNBP, CNN2, CNP, CNPY2, COA3, COASY, COBL, COIL, COLGALT1, COMMD3-BMI1, COMT, COMTD1, COPA, COPB1, COPB2, COPG1, COPS2, COPS7A, COPZ1, COQ9, CORO1A, CORO1B, COTL1, COX4I1, COX5A, COX6B1, COX7A2L, COX7C, COXFA4, CPNE8, CPS1, CPSF1, CPSF2, CPSF4, CPSF6, CPT2, CRCT1, CREBBP, CRIPT, CS, CSDE1, CSNK1A1, CSNK1D, CSNK1E, CSNK2A1, CSNK2A2, CSRP2, CSTF1, CSTF2, CSTF2T, CSTF3, CT45A3, CTBP2, CTCF, CTDSPL2, CTNNA1, CTNNBL1, CTNND1, CTR9, CTSD, CUL1, CUL4A, CUL4B, CUTC, CUX1, CWC15, CWC22, CWC25, CWF19L1, CYB5B, CYB5R1, CYB5R3, CYCS, CYP51A1, CYSTM1, DAD1, DAP3, DARS2, DAZAP1, DBN1, DBR1, DCAF13, DCAF8, DCD, DCTN1, DCTN2, DCTN4, DCUN1D1, DCXR, DDB1, DDB2, DDOST, DDRGK1, DDX1, DDX10, DDX17, DDX18, DDX19B, DDX20, DDX21, DDX23, DDX24, DDX27, DDX39A, DDX39B, DDX3X, DDX41, DDX42, DDX46, DDX47, DDX49, DDX5, DDX51, DDX52, DDX54, DDX56, DDX6, DECR1, DECR2, DEK, DERL1, DGCR8, DHCR24, DHCR7, DHODH, DHRS1, DHRS4, DHRS7B, DHX15, DHX16, DHX29, DHX30, DHX33, DHX36, DHX37, DHX8, DHX9, DIABLO, DIDO1, DIMT1, DIP2B, DKC1, DLG1, DLST, DMAC2, DMAP1, DMD, DNAJA1, DNAJA2, DNAJB1, DNAJB11, DNAJB12, DNAJB14, DNAJB4, DNAJC10, DNAJC13, DNAJC19, DNAJC2, DNAJC3, DNAJC7, DNAJC8, DNAJC9, DNASE2, DNM2, DNMT1, DNTTIP2, DOLPP1, DPF2, DPM1, DPY30, DRAP1, DRG1, DSC1, DSG1, DSG2, DSN1, DSP, DSTN, DTD1, DTL, DTX3L, DTYMK, DUT, DYNC1H1, DYNC1I2, DYNC1LI1, DYNC1LI2, DYNLL1, DYNLRB1, EBNA1BP2, EBP, ECT2, EDC3, EDC4, EDF1, EED, EEF1A1, EEF1A2, EEF1B2, EEF1D, EEF1E1, EEF1G, EEF2, EEFSEC, EFEMP1, EFHD1, EGFR, EGR1, EHD1, EHMT1, EHMT2, EIF1, EIF1AX, EIF2A, EIF2AK2, EIF2B1, EIF2S1, EIF2S2, EIF2S3, EIF3B, EIF3C, EIF3D, EIF3E, EIF3F, EIF3H, EIF3I, EIF3J, EIF3K, EIF3L, EIF3M, EIF4A1, EIF4A2, EIF4A3, EIF4G1, EIF4G2, EIF4H, EIF5A, EIF5B, EIF6, ELAVL1, ELMO2, ELOA, ELOB, ELOC, ELOVL1, ELOVL5, EMC1, EMC3, EMC4, EMC6, EMC7, EMC8, EMD, EMG1, EMSY, ENO1, ENY2, EP300, EP400, EPB41L2, EPPK1, EPRS1, EPS15L1, ERAL1, ERC1, ERCC2, ERH, ERLIN1, ERLIN2, ERMP1, ERO1A, ERP29, ERP44, ESF1, ESS2, ESYT2, ETF1, ETFA, ETFB, EWSR1, EXOC1, EXOC3, EXOC8, EXOSC1, EXOSC10, EXOSC2, EXOSC3, EXOSC4, EXOSC5, EXOSC6, EXOSC7, EXOSC8, EZH2, EZR, FABP5, FADS1, FAF2, FAM120A, FAM120B, FAM133B, FAM162A, FAM32A, FAM3C, FAM50A, FAM76B, FANCI, FAR1, FARSA, FARSB, FASN, FASTKD4, FAU, FAXDC2, FBL, FBLL1, FBXO28, FCF1, FDFT1, FDX1, FEN1, FERMT1, FERMT2, FGF2, FH, FHL2, FIP1L1, FIS1, FKBP2, FKBP3, FKBP4, FLII, FLNA, FLNB, FLOT1, FLOT2, FLYWCH2, FMR1, FNBP4, FNDC3A, FNDC3B, FOXC1, FOXK2, FRG1, FSAF1, FTSJ3, FUBP3, FXR1, FXR2, FYTTD1, G3BP1, G6PC3, G6PD, GALNT1, GALNT2, GALNT7, GANAB, GAPDH, GAPVD1, GAR1, GARS1, GART, GATAD2A, GATAD2B, GBF1, GCLM, GCN1, GDA, GDAP1, GDI2, GEMIN5, GET3, GFM1, GGCT, GGCX, GIGYF2, GLG1, GLS, GLYR1, GNAI2, GNAI3, GNB1, GNB2, GNB4, GNG12, GNL2, GNL3, GNL3L, GNPNAT1, GOLGA2, GOLGB1, GOLIM4, GOLPH3, GOLT1B, GOT2, GPATCH4, GPATCH8, GPD2, GPHRB, GPI, GPKOW, GPR180, GPS1, GRWD1, GSDME, GSK3B, GSR, GSTK1, GTF2E2, GTF2F1, GTF2F2, GTF2H2C, GTF2H3, GTF3C2, GTF3C3, GTF3C4, GTF3C5, GTPBP4, H1-0, H1-10, H1-2, H1-4, H2AC20, H2AC21, H2AX, H2AZ2, H2BC21, H2BC26, H3-3B, H3-7, H3C1, H3C15, H4C13, HACD2, HACD3, HACL2, HADH, HADHB, HAT1, HBB, HCCS, HDAC1, HDAC2, HDAC3, HDGFL2, HDGFL3, HDHD5, HDLBP, HEATR1, HECTD4, HELLS, HERC2, HEXIM2, HGS, HIKESHI, HIRA, HLA-A, HLA-C, HM13, HMG20B, HMGA1, HMGB1, HMGB2, HMGB3, HMGN1, HMGN2, HMGN4, HMOX1, HMOX2, HNRNPA0, HNRNPA1, HNRNPA1L2, HNRNPA2B1, HNRNPA3, HNRNPAB, HNRNPC, HNRNPD, HNRNPDL, HNRNPF, HNRNPH1, HNRNPH3, HNRNPK, HNRNPL, HNRNPLL, HNRNPM, HNRNPR, HNRNPU, HNRNPUL2, HOXC10, HP1BP3, HPCAL1, HPDL, HPRT1, HSD17B10, HSD17B4, HSDL2, HSP90AA1, HSP90AB1, HSP90B1, HSPA4, HSPA5, HSPA8, HSPA9, HSPB1, HSPD1, HTATIP2, HTATSF1, HUWE1, HYOU1, ICAM1, ICE1, IDH3B, IDH3G, IFI16, IFITM3, IGF1R, IGF2BP3, IGF2R, IK, IKBIP, ILF3, ILK, ILKAP, IMP3, IMP4, IMPA1, INCENP, INF2, INIP, INTS1, INTS10, INTS12, INTS14, INTS2, INTS3, INTS4, INTS6, INTS7, INTS8, IPO5, IPO7, IPO8, IPO9, IQGAP1, IRF2BP2, IRF2BPL, ISCA1, ISCU, ISG20L2, ISY1, ITGAV, ITGB1, ITPR1, ITPR3, ITPRIP, IVD, JAGN1, JMJD1C, JPT2, JUNB, JUND, JUP, KANSL2, KARS1, KAT7, KAT8, KDELR1, KDM1A, KDM2A, KDM3B, KGD4, KHDC4, KIF1B, KIF20A, KIF22, KIF23, KIF5B, KIN, KLC2, KLF16, KLK11, KNOP1, KPLCE, KPNA2, KPNA4, KPNB1, KPRP, KRI1, KRR1, KRT1, KRT18, KRT19, KTN1, L2HGDH, LACTB, LAMB1, LAMC1, LAMP1, LAMTOR1, LAP3, LARP1, LARP4, LARP7, LARS1, LARS2, LAS1L, LASP1, LBR, LCE2C, LCLAT1, LDAH, LDHA, LDHB, LEMD2, LEMD3, LENG8, LEPROT, LETM1, LIG3, LIMA1, LIMS1, LLPH, LMNA, LMNB1, LMNB2, LONP1, LORICRIN, LOXHD1, LPCAT1, LPCAT3, LRIF1, LRPPRC, LRRC41, LRRC47, LRRC59, LRRFIP2, LSG1, LSM14A, LSM2, LSM3, LSM4, LSM6, LSM8, LUC7L, LUC7L2, LUC7L3, LUZP1, LYAR, LYPLA1, M6PR, MACF1, MACROD1, MACROH2A1, MAD1L1, MAFF, MAFG, MAFK, MAGT1, MAIP1, MAK16, MAOB, MAP2K2, MAP4, MAPK1, MARK2, MAT2A, MATR3, MAVS, MAX, MAZ, MBD4, MBNL1, MCCC2, MCM2, MCM5, MCM6, MCM7, MCTS1, MCU, MDH1, MDH2, MDN1, MECP2, MED1, MED11, MED12, MED15, MED16, MED17, MED20, MED23, MED24, MED25, MED27, MED30, MED31, MED4, MED8, MESD, METAP1, METAP2, METTL14, MFAP1, MFF, MGA, MGMT, MGST1, MGST2, MIA3, MIDEAS, MIER1, MIF, MINK1, MIS18BP1, MISP, MKI67, MLEC, MLH1, MLKL, MLLT1, MMGT1, MMUT, MNAT1, MOB1B, MOGS, MORC2, MORF4L1, MOV10, MPDU1, MPG, MPHOSPH10, MPHOSPH6, MPHOSPH8, MPLKIP, MPRIP, MRE11, MRGBP, MRPL13, MRPL14, MRPL15, MRPL16, MRPL17, MRPL18, MRPL20, MRPL21, MRPL22, MRPL24, MRPL28, MRPL3, MRPL30, MRPL33, MRPL37, MRPL38, MRPL39, MRPL40, MRPL41, MRPL44, MRPL46, MRPL48, MRPL49, MRPL53, MRPL58, MRPL9, MRPS15, MRPS18A, MRPS22, MRPS23, MRPS25, MRPS26, MRPS27, MRPS28, MRPS30, MRPS35, MRPS7, MRPS9, MRRF, MRTO4, MSH2, MSH6, MSL1, MSMO1, MSN, MT-ATP6, MT-ATP8, MT-CO2, MT-CO3, MT-ND4, MTA1, MTA2, MTARC1, MTCH1, MTCH2, MTDH, MTG1, MTHFD1, MTHFD1L, MTHFD2, MTREX, MTX1, MVP, MYBBP1A, MYCBP, MYH10, MYH14, MYH9, MYL12A, MYL6, MYO10, MYO1B, MYO1C, MYO1E, MYOF, MYPN, NAA50, NACA, NADK2, NAP1L1, NAP1L4, NAPA, NARS2, NAT10, NBN, NCAM2, NCAPD3, NCAPG, NCAPH, NCAPH2, NCBP1, NCBP3, NCEH1, NCKAP1, NCOA2, NCOA5, NCOR2, NCSTN, NDC1, NDUFA10, NDUFA12, NDUFA13, NDUFA5, NDUFA7, NDUFA8, NDUFAB1, NDUFAF1, NDUFAF2, NDUFAF4, NDUFB1, NDUFB10, NDUFB11, NDUFB4, NDUFS1, NDUFS2, NDUFS3, NDUFS5, NDUFS6, NDUFS8, NDUFV2, NECTIN2, NELFB, NELFE, NEMF, NEMP1, NFIC, NFKB1, NFRKB, NFS1, NFU1, NFYC, NGDN, NHP2, NHSL3, NIFK, NIP7, NIPBL, NIPSNAP2, NKRF, NME1-NME2, NMT1, NNT, NOB1, NOC3L, NOC4L, NOL10, NOL11, NOL6, NOL7, NOL8, NOL9, NOLC1, NOM1, NOMO1, NOMO3, NONO, NOP10, NOP16, NOP2, NOP58, NPM1, NPM3, NPTN, NR2C2, NR2F1, NR4A3, NRXN3, NSA2, NSD2, NSD3, NSF, NSMCE2, NSMCE3, NSMCE4A, NSUN2, NT5DC2, NTMT1, NUCB1, NUCKS1, NUCLEOLIN, NUDC, NUDT16L1, NUDT21, NUFIP2, NUP107, NUP133, NUP153, NUP155, NUP160, NUP188, NUP205, NUP210, NUP214, NUP37, NUP42, NUP43, NUP50, NUP58, NUP62, NUP85, NUP88, NUP98, NUPR1, NUSAP1, NXF1, NXT1, OARD1, OGDH, OGT, OLA1, OR2Z1, ORC2, ORC5, ORC6, ORMDL1, OSBP, OSTC, OTUB1, OXSR1, P3H2, P4HA1, P4HB, PABPC1, PABPC4, PABPN1, PACSIN2, PACSIN3, PAF1, PAFAH1B1, PAICS, PAIP1, PAK1IP1, PAK2, PALLD, PALS2, PAM16, PAPOLG, PARK7, PARN, PARP1, PARP2, PARVA, PAXBP1, PBDC1, PBRM1, PC, PCBP1, PCBP2, PCF11, PCK2, PCLAF, PCM1, PCNA, PCNP, PCYOX1, PDAP1, PDCD11, PDCD2L, PDCD6, PDCD6IP, PDE12, PDE3A, PDHA1, PDHX, PDIA3, PDIA4, PDIA5, PDK3, PDLIM5, PDLIM7, PDS5A, PDS5B, PES1, PFKM, PFKP, PFN1, PFN2, PGAM1, PGAM5, PGK1, PGLS, PGRMC1, PGRMC2, PHB1, PHB2, PHC3, PHF10, PHF12, PHF14, PHF2, PHF3, PHF5A, PHF6, PHF8, PHGDH, PHIP, PHRF1, PIAS1, PIAS3, PICALM, PIEZO1, PIGK, PIGS, PIGT, PIN4, PINX1, PIP, PKM, PKN2, PKP1, PKP2, PKP3, PLAA, PLEC, PLEKHA7, PLOD2, PLOD3, PLP2, PLRG1, PLS3, PMPCA, PMPCB, PNKP, PNO1, PNPT1, POF1B, POGZ, POLD2, POLD3, POLDIP2, POLDIP3, POLR1A, POLR1B, POLR1C, POLR1D, POLR1E, POLR1F, POLR1H, POLR2A, POLR2C, POLR2G, POLR2H, POLR2I, POLR2J3, POLR2K, POLR2L, POM121, PON2, POP1, POP4, POU2F3, PPA2, PPAN, PPFIA1, PPHLN1, PPIA, PPIB, PPIG, PPIH, PPIL1, PPIL2, PPIL4, PPL, PPOX, PPP1CA, PPP1CB, PPP1CC, PPP1R10, PPP1R8, PPP2R1A, PPP2R2A, PPT1, PPWD1, PQBP1, PRC1, PRCC, PRDX2, PRDX3, PRDX4, PRDX5, PRDX6, PREB, PRIM1, PRKCSH, PRKDC, PRKRA, PRKRIP1, PRMT1, PRPF19, PRPF31, PRPF38A, PRPF38B, PRPF4, PRPF40A, PRPF6, PRPF8, PRPS1, PRPSAP1, PRPSAP2, PRRC1, PRRC2A, PRRC2B, PRRC2C, PRSS21, PRSS3, PRSS56, PRXL2A, PSIP1, PSMA1, PSMA3, PSMA6, PSMA7, PSMB2, PSMB3, PSMB5, PSMB6, PSMC1, PSMC2, PSMC3, PSMC3IP, PSMC4, PSMD1, PSMD11, PSMD12, PSMD13, PSMD14, PSMD2, PSMD4, PSMD5, PSMD6, PSMD8, PSME3, PSPC1, PTBP1, PTBP2, PTBP3, PTGES2, PTGES3, PTGFRN, PTGR1, PTGS1, PTP4A1, PTPN1, PUF60, PUM2, PUM3, PWP1, PWP2, PXDN, PYCR1, PYCR2, PYM1, QARS1, QKI, QPCTL, QSER1, QSOX2, RAB10, RAB11A, RAB14, RAB1A, RAB1B, RAB21, RAB2A, RAB34, RAB35, RAB5A, RAB5B, RAB5C, RAB5IF, RAB6A, RAB7A, RAB8A, RAB9A, RAC1, RACGAP1, RACK1, RAD18, RAD21, RAD50, RAD51AP1, RAE1, RAI1, RALA, RALGAPA2, RALY, RAN, RANBP1, RANBP2, RANGAP1, RAP1B, RAP2C, RAPH1, RARS1, RAVER1, RBBP4, RBBP6, RBBP7, RBFOX1, RBIS, RBM12B, RBM14, RBM15, RBM15B, RBM17, RBM19, RBM22, RBM25, RBM26, RBM28, RBM3, RBM34, RBM39, RBM4, RBM42, RBM45, RBM47, RBM4B, RBM5, RBM8A, RBMX, RBMXL1, RBX1, RCC1, RCC2, RCL1, RCN1, RCOR1, RCOR3, RDH10, RDH11, RDH13, RECQL, RER1, REXO4, RFC1, RFC2, RFC3, RFC4, RFC5, RFX1, RFX5, RGPD3, RHOA, RHOB, RHOG, RHOT2, RIF1, RIOX1, RIOX2, RMDN1, RMDN3, RMP24, RMP64, RNASEH2A, RNF169, RNF2, RNF20, RNF213, RNF40, RNF8, RNPS1, ROCK2, ROMO1, RPA1, RPA3, RPF1, RPL10, RPL10A, RPL11, RPL12, RPL13, RPL13A, RPL14, RPL15, RPL17, RPL18, RPL18A, RPL19, RPL21, RPL23A, RPL24, RPL26, RPL27, RPL27A, RPL28, RPL29, RPL3, RPL30, RPL32, RPL34, RPL35, RPL35A, RPL36, RPL36A, RPL37A, RPL38, RPL4, RPL5, RPL6, RPL7, RPL7A, RPL7L1, RPL8, RPL9, RPLP0, RPLP2, RPN1, RPN2, RPP14, RPP25, RPP30, RPP38, RPP40, RPRD1A, RPRD1B, RPRD2, RPS10, RPS11, RPS12, RPS13, RPS14, RPS15, RPS16, RPS17, RPS18, RPS19, RPS19BP1, RPS2, RPS20, RPS21, RPS23, RPS24, RPS25, RPS27, RPS27L, RPS28, RPS29, RPS3, RPS3A, RPS4X, RPS5, RPS6, RPS7, RPS8, RPS9, RPSA, RRAS2, RRBP1, RREB1, RRM1, RRN3, RRP1, RRP15, RRP1B, RRP7A, RRP8, RRP9, RRS1, RSBN1, RSBN1L, RSF1, RSL1D1, RSL24D1, RSRC2, RTCB, RTF1, RTN4, RTTN, RUFY1, RUVBL1, RUVBL2, RYBP, S100A10, S100A11, S100A13, S100A16, S100A4, S100A6, S100A7, S100A8, S100P, SACM1L, SAFB, SAFB2, SAMD1, SAMM50, SAP130, SAP30, SAP30BP, SAR1A, SARNP, SARS2, SART1, SBDS, SBSN, SCAF1, SCAF8, SCAMP3, SCARB1, SCARB2, SCCPDH, SCD, SCFD1, SCML2, SCRIB, SDAD1, SDE2, SDF2L1, SDHA, SDHB, SDHC, SEC11A, SEC13, SEC16A, SEC22B, SEC24B, SEC31A, SEC61A1, SEC61B, SEC61G, SEC62, SEH1L, SEL1L, SENP1, SENP3, SEPTIN10, SEPTIN11, SEPTIN2, SEPTIN6, SEPTIN7, SEPTIN8, SEPTIN9, SERBP1, SERF2, SERPINB12, SERPINH1, SET, SETD1A, SETD2, SF1, SF3A1, SF3A2, SF3B1, SF3B2, SF3B3, SF3B5, SF3B6, SFN, SFSWAP, SFXN1, SFXN3, SGPL1, SGPP1, SH3BGRL3, SH3GL1, SHMT2, SIGMAR1, SIN3A, SIN3B, SINHCAF, SIPA1L3, SKI, SKIC3, SKIC8, SKP1, SLC12A7, SLC16A3, SLC1A5, SLC25A1, SLC25A11, SLC25A17, SLC25A20, SLC25A22, SLC25A5, SLC25A6, SLC30A1, SLC30A7, SLC33A1, SLC35E1, SLC38A1, SLC39A10, SLC3A2, SLC41A3, SLC4A1AP, SLC4A2, SLC7A5, SLIRP, SLTM, SLX9, SMARCA1, SMARCA4, SMARCA5, SMARCC1, SMARCC2, SMARCD1, SMARCD2, SMARCE1, SMC1A, SMC2, SMC3, SMC4, SMC5, SMC6, SMCHD1, SMIM20, SMN1, SMNDC1, SMPD4, SMU1, SNAPIN, SND1, SNRNP200, SNRNP27, SNRNP40, SNRPA1, SNRPB2, SNRPC, SNRPD1, SNRPD2, SNRPD3, SNRPE, SNRPF, SNRPG, SNRPN, SNTB1, SNU13, SNW1, SNX1, SNX27, SNX5, SOAT1, SOD2, SON, SORBS2, SORBS3, SP1, SPATS2, SPCS1, SPCS3, SPDEF, SPECC1, SPEN, SPIN1, SPIN2B, SPOUT1, SPRR2A, SPRYD4, SPTAN1, SPTBN1, SPTBN2, SPTBN5, SPTLC1, SQOR, SRFBP1, SRGAP2, SRP14, SRP19, SRP54, SRP68, SRP72, SRP9, SRPRA, SRPRB, SRRM1, SRRT, SRSF1, SRSF10, SRSF11, SRSF3, SRSF4, SRSF5, SRSF7, SRSF9, SS18, SSB, SSBP1, SSR1, SSR4, SSRP1, ST13, STAG1, STAG2, STAT3, STAU2, STEAP4, STEEP1, STIM1, STIP1, STK26, STK3, STOML2, STRAP, STRBP, STS, STT3A, STT3B, SUCLA2, SUCLG1, SUCLG2, SUDS3, SUGP2, SUMO1, SUMO2, SUN1, SUN2, SUPT16H, SUPT6H, SUPV3L1, SURF4, SUV39H1, SUZ12, SVIL, SYNE2, SYNGR2, SYNJ2BP, SYNPO, SYVN1, TACO1, TAF10, TAF15, TAF1B, TAF2, TAF4, TAF5, TAF8, TAP1, TAPBP, TARDBP, TARS2, TASOR, TASOR2, TASP1, TBC1D10B, TBL1XR1, TBL2, TBL3, TBP, TCEA3, TCERG1, TCF12, TCF20, TCF25, TCOF1, TCP1, TEAD1, TENT4B, TERF2, TEX10, TEX264, TFAM, TFAP2A, TFB1M, TFB2M, TFCP2, TFIP11, TFRC, THEM6, THOC1, THOC2, THOC3, THOC5, THOC6, THOC7, THRAP3, THYN1, TIA1, TIMCC, TIMM13, TIMM17B, TIMM22, TIMM23, TIMM29, TIMM50, TIMM8A, TIMM8B, TIMM9, TJP1, TJP2, TKT, TLE3, TLK2, TLN1, TM9SF1, TM9SF3, TMA16, TMA7, TMBIM6, TMCO1, TMED1, TMED3, TMED4, TMED7-TICAM2, TMEM109, TMEM11, TMEM126A, TMEM126B, TMEM160, TMEM164, TMEM165, TMEM201, TMEM205, TMEM214, TMEM245, TMEM33, TMEM38B, TMEM43, TMEM9, TMPO, TMSB4X, TMT1A, TMUB1, TMX1, TMX4, TNPO1, TNS1, TOE1, TOMM20, TOMM22, TOMM34, TOMM40, TOMM5, TOMM7, TOMM70, TOP1, TOP2A, TOP2B, TOP3A, TOPBP1, TOR1AIP1, TOR1AIP2, TOR4A, TP53BP1, TP53I3, TPD52L1, TPM3, TPR, TPX2, TRA2A, TRAM1, TREX1, TRIM24, TRIM25, TRIM26, TRIM27, TRIM33, TRIM41, TRIP12, TRIP4, TRIR, TRMT10C, TRMT112, TSFM, TSLIG2, TSLIG3A, TSLIG3B, TSPAN6, TSPO, TSR1, TTC9C, TTF1, TTN, TUBA1B, TUBA4A, TUBB, TUBB4B, TUBB6, TUBG1, TUBGCP2, TUFM, TWF1, TXLNA, TXLNG, TXN, TXN2, TXNRD1, TXNRD2, U2AF1, U2AF2, U2SURP, UBAP2, UBE2I, UBE2K, UBE2M, UBE2N, UBE2S, UBE2V2, UBL4A, UBTF, UCHL5, UCK2, UFD1, UFL1, UGP2, UHRF1, UHRF2, UIMC1, UMPS, UNC45A, UPF1, UQCR10, UQCRB, UQCRC1, UQCRC2, UQCRH, UQCRQ, URB1, USE1, USO1, USP3, USP33, USP36, USP48, USP7, USP9X, UTP11, UTP14A, UTP15, UTP18, UTP20, UTP23, UTP3, UTP4, UTP6, VAMP3, VAMP5, VANGL1, VAPA, VAPB, VASP, VAT1, VCP, VDAC2, VDAC3, VEZF1, VIM, VIRMA, VPS35, VRK1, WAC, WAPL, WASL, WDR12, WDR18, WDR3, WDR33, WDR36, WDR43, WDR46, WDR48, WDR5, WDR55, WDR70, WDR74, WDR75, WDR76, WDR82, WDR89, WIZ, WRAP53, WTAP, XAB2, XPC, XPO1, XRCC1, XRCC5, XRCC6, XRN1, XXYLT1, YARS1, YARS2, YBX1, YBX3, YEATS2, YEATS4, YIF1A, YIF1B, YLPM1, YTHDC1, YTHDF2, YTHDF3, YWHAB, YWHAH, YWHAQ, YWHAZ, YY1, ZBTB7A, ZC3H13, ZC3H14, ZC3H18, ZC3H3, ZC3H4, ZC3HC1, ZCCHC9, ZCRB1, ZFC3H1, ZFP91, ZFPL1, ZFR, ZGPAT, ZKSCAN1, ZMPSTE24, ZMYM3, ZMYM4, ZMYND11, ZMYND8, ZNF106, ZNF207, ZNF24, ZNF28, ZNF280C, ZNF281, ZNF326, ZNF346, ZNF384, ZNF512, ZNF512B, ZNF592, ZNF593, ZNF598, ZNF609, ZNF629, ZNF638, ZNF639, ZNF644, ZNF687, ZNF706, ZNF740, ZNF91, ZRANB2, ZYX

Column: mmc2.docx-0-Proteins
Genes (27): ALYREF, C1D, CBX6, CELF1, CHD4, DDX31, DDX39B, DDX3X, EXOSC1, EXOSC5, PTBP2, RBM7, RPL27, RPL28, RPS11, RPS2, RPS25, RPS27, RPS5, RPS6, RRP36, TENT4B, THOC2, ZCCHC7, ZCCHC8, ZFC3H1, ZNF277

Column: mmc4.docx-0-Gene_name
Genes (8): ALYREF, C1D, CELF1, EXOSC1, EXOSC10, EXOSC5, PABPN1, TENT4B

Column: mmc4.docx-1-Gene_name
Genes (10): PTBP2, RBM7, RPL27, RPL28, RPS11, RPS2, RPS25, RPS27, RPS5, RPS6

Column: mmc4.docx-2-Gene_name
Genes (6): DDX39B, THOC2, ZCCHC7, ZCCHC8, ZFC3H1, ZNF277
